Gene lists read by software from the paper's tables and supplementary files (Rummagene). Names were converted to human gene symbols, whatever the organism studied; row order is not kept.

Genes (6): CFHR4, DKK1, IBSP, RSPO3, TGFBI, TNFRSF11A
Column: v1.xml-Table_2-Protein

Genes (1530): A4GALT, A4GNT, ABLIM3, ACAA1, ACADM, ACADSB, ACADVL, ACAP2, ACAT2, ACE, ACHE, ACP1, ACP5, ACP6, ACVRL1, ACYP2, ADA2, ADAM12, ADAM19, ADAM22, ADAM23, ADAMTS13, ADAMTS5, ADAMTSL1, ADAMTSL2, ADGRE2, ADGRF5, ADGRG1, ADH1B, ADH4, ADH5, ADH6, ADH7, ADI1, ADIPOQ, ADM, ADSS1, AFM, AGRN, AGRP, AGT, AHSG, AIF1L, AK1, AKR1A1, AKR1B1, AKR1C1, AKR1C3, AKR1C4, AKR7A2, AKR7A3, ALAD, ALCAM, ALDH1A1, ALDH2, ALDH3A1, ALDH3B1, ALDOC, ALKBH3, ALOX15B, ALPG, AMBP, AMIGO2, AMY1A, AMY2A, AMY2B, ANG, ANGPT1, ANGPT2, ANGPTL1, ANGPTL3, ANKRD27, ANTXR2, ANXA1, ANXA11, ANXA2, ANXA4, ANXA5, AOC1, AOC2, AP1G2, AP2A2, APCS, APLP2, APMAP, APOA4, APOA5, APOB, APOBEC3G, APOC1, APOE, APOF, APOH, APOL1, APOL3, APP, ARB2A, ARF4, ARFIP1, ARG1, ARHGAP1, ARHGAP25, ARHGAP45, ARHGEF25, ARL3, ARRB1, ARSB, ARSK, ART3, ART4, ASAH2, ASIP, ASL, ASPH, ASPN, ASRGL1, ATP1B2, ATRN, ATXN3, AZGP1, AZU1, B3GALT6, B3GAT3, B3GLCT, B3GNT2, B3GNT8, B4GALT1, B4GALT2, B4GALT6, B4GALT7, BCAM, BCAN, BCAT2, BCHE, BDH2, BDNF, BIN1, BLVRA, BMP7, BMPER, BOC, BPHL, BPI, BPIFA2, BPIFB1, BPNT1, BPNT2, BRSK2, BST1, BTC, BTD, BTNL8, C1QC, C1QTNF3, C1QTNF5, C1QTNF9, C1RL, C1orf198, C1orf56, C4BPA, C5, C7, C8G, C9, CA1, CA10, CA11, CA13, CA3, CA5A, CA6, CA8, CACNA2D3, CADM1, CADM3, CALCB, CALCOCO2, CAPG, CAPN2, CASP3, CASS4, CAT, CBL, CBLN1, CBLN4, CBR1, CBR3, CCDC126, CCDC134, CCDC80, CCL11, CCL14, CCL15, CCL16, CCL17, CCL18, CCL21, CCL22, CCL23, CCL24, CCL25, CCL27, CCL28, CCL3, CCL3L3, CCL4, CCL4L1, CCL5, CCL7, CCL8, CCM2, CCN4, CCN5, CCNH, CCS, CCT5, CD109, CD14, CD160, CD164, CD177, CD200, CD200R1, CD209, CD244, CD274, CD2AP, CD300A, CD300C, CD300E, CD33, CD36, CD4, CD46, CD48, CD55, CD58, CD59, CD5L, CD68, CD7, CD72, CD8A, CDCP1, CDH11, CDH17, CDH5, CDH6, CDHR5, CDKN1B, CDNF, CDON, CEL, CELA2A, CETN3, CFD, CFH, CFHR1, CFHR2, CFHR4, CFHR5, CFI, CFL2, CHAD, CHGA, CHGB, CHI3L1, CHI3L2, CHIT1, CHKB, CHL1, CHMP3, CHRD, CHRDL2, CHST11, CHST12, CHST15, CHST4, CHST9, CILP2, CINP, CKM, CLEC10A, CLEC11A, CLEC12A, CLEC1B, CLEC3B, CLEC4C, CLEC6A, CLIC5, CLINT1, CLMP, CLN5, CLPS, CLSTN1, CLSTN2, CLUL1, CMBL, CMPK1, CNDP1, CNN1, CNP, CNPY3, CNRIP1, CNTFR, CNTN1, CNTN2, CNTN4, CNTN5, CNTNAP2, COCH, COL10A1, COL15A1, COL18A1, COL1A1, COL2A1, COL3A1, COL6A1, COL6A2, COL6A3, COL9A1, COLEC11, COLEC12, COLGALT1, COMP, CP, CPA2, CPA4, CPB1, CPB2, CPLX1, CPLX2, CPM, CPN2, CPNE1, CPOX, CPQ, CPXM1, CPZ, CR1, CR2, CRABP2, CRADD, CRAT, CREB3L4, CREG1, CRELD1, CRHBP, CRISP2, CRISPLD2, CRLF1, CRNN, CROT, CRP, CRTAC1, CRTAM, CRYBB1, CRYGD, CRYZ, CSF1, CSF1R, CSF2RB, CSGALNACT2, CSRP1, CST1, CST2, CST3, CST4, CST5, CST6, CST7, CTRB2, CTSB, CTSC, CTSD, CTSF, CTSH, CTSO, CTSS, CTSV, CTSZ, CX3CL1, CXCL1, CXCL10, CXCL11, CXCL12, CXCL16, CXCL5, CXCL6, CYB5A, CYB5R2, CYRIB, CYTL1, DAPK2, DARS1, DARS2, DBI, DBNL, DCBLD2, DCLK1, DCTD, DCTPP1, DCXR, DDC, DDOST, DDT, DDX19A, DDX19B, DEFA1, DEFB1, DEFB104B, DEFB4B, DHX58, DKK1, DKK3, DLK1, DLK2, DLL1, DLL4, DNAJB1, DNAJB11, DNAJB12, DNAJB14, DNAJB4, DNAJB6, DNAJC10, DNAJC17, DNAJC30, DNER, DNPH1, DPEP1, DPEP2, DPP4, DPP7, DPT, DPY30, DRAXIN, DSC2, DSCAM, DSG2, DTD1, DTD2, DTYMK, DUT, DYNLL2, EBI3, ECH1, ECHS1, ECI1, ECI2, ECM1, EDAR, EDIL3, EFEMP1, EFNA3, EFNA4, EFNA5, EFNB2, EGF, EGFLAM, EGFR, EGLN1, EIF1AD, ELANE, ELMO1, EMILIN3, ENG, ENGASE, ENO1, ENO3, ENPEP, ENPP2, ENPP5, ENPP6, ENPP7, ENTPD1, ENTPD5, ENTPD6, EPB41, EPHA1, EPHA10, EPHA2, EPHA4, EPHB1, EPHB2, EPHB4, EPHB6, EPO, ERAP1, ERAP2, ERBB3, ERLEC1, ERO1B, ESAM, ESD, ESM1, ESS2, ETFA, EVA1C, EVL, F10, F11, F13B, F2, F5, F7, FABP1, FAH, FAIM, FAM151A, FAM171B, FAM177A1, FAM20A, FAM20B, FAM234B, FAM3B, FAM3D, FAP, FAS, FASN, FBLN1, FBLN5, FBP1, FBP2, FCER2, FCGR2A, FCGR2B, FCGR3A, FCGR3B, FCMR, FCN1, FCN2, FCN3, FCRL1, FCRL2, FCRL3, FCRL4, FCRL6, FCRLB, FER, FETUB, FGF2, FGF23, FGFBP1, FGFBP3, FGFR1, FGFR3, FGG, FGL1, FGR, FH, FHIT, FIS1, FJX1, FKBP1B, FKBP2, FKBP4, FKBP7, FLII, FLRT2, FLRT3, FLT4, FMOD, FOLH1, FOLR2, FOLR3, FOXO3, FRZB, FSTL1, FSTL4, FTCD, FUT3, FUT5, FUT8, GAA, GABARAPL2, GALNT13, GALNT16, GALP, GAS1, GAS6, GATM, GC, GCA, GCLM, GDF15, GDNF, GFER, GFRA1, GFRA2, GFRAL, GGH, GGPS1, GHR, GKN2, GLB1, GLCE, GLIPR2, GLO1, GLRX, GLRX2, GLRX3, GLTPD2, GM2A, GMFG, GMPR2, GNLY, GNMT, GNPDA1, GNPNAT1, GNPTG, GNRH2, GOLM1, GP1BA, GP5, GP6, GPC1, GPC5, GPC6, GPCPD1, GPNMB, GPX7, GRAMD1C, GRAP2, GREM1, GREM2, GRN, GSN, GSR, GSS, GSTA1, GSTM1, GSTM3, GSTM4, GSTO1, GSTP1, GSTT1, GSTT2B, GSTZ1, GUK1, GXYLT1, GZMB, GZMK, GZMM, H6PD, HADH, HAGH, HAPLN1, HAPLN4, HAVCR1, HAVCR2, HBZ, HDGF, HDGFL3, HDHD2, HDHD3, HEBP1, HEXB, HEXIM1, HEXIM2, HGD, HGF, HGFAC, HHIP, HIBCH, HJV, HK2, HMOX1, HNRNPAB, HOMER2, HP, HPCAL1, HPGDS, HPSE, HPX, HRG, HS6ST1, HS6ST3, HSD17B14, HSP90B1, HSPA13, HSPB1, HSPG2, HTATIP2, HTN3, HTRA1, HYAL1, IBSP, ICAM1, ICAM4, ICAM5, ICOSLG, IDH1, IDI1, IDI2, IDO1, IDUA, IFI16, IFIT3, IFNAR1, IFNGR1, IFNLR1, IGDCC4, IGF1R, IGF2R, IGFALS, IGFBP1, IGFBP2, IGFBP3, IGFBP4, IGFBP5, IGFBP7, IGFBPL1, IGFLR1, IGLL1, IGLON5, IGSF3, IGSF8, IL10RB, IL11RA, IL12B, IL12RB1, IL12RB2, IL15RA, IL16, IL17B, IL17RA, IL17RB, IL17RD, IL18, IL18R1, IL18RAP, IL1R1, IL1R2, IL1RAP, IL1RN, IL20RA, IL22, IL22RA2, IL23R, IL27RA, IL2RA, IL2RB, IL33R, IL36R, IL5RA, IL6R, IL6ST, IL7, IL7R, IL9, INHBB, INPP5B, INSL5, INSR, IRAG1, IRF3, ISG15, ISLR2, ISOC1, ITGA2, ITIH1, ITIH2, ITIH3, ITIH4, ITIH5, ITLN1, ITPA, ITPKA, IVD, JAG1, JAM3, JAML, JUND, KCNAB2, KDR, KIAA1549L, KIAA2013, KIR2DL3, KIR2DL4, KIRREL2, KL, KLB, KLC1, KLK10, KLK11, KLK12, KLK13, KLK14, KLK3, KLK7, KLK8, KLKB1, KLRB1, KLRK1, KNG1, KPNA6, KREMEN1, KRT1, KRT5, KYAT3, KYNU, LAG3, LAMC2, LANCL1, LAP3, LARGE1, LAYN, LBP, LCN1, LCN2, LCP1, LCT, LDHA, LDHB, LDLRAP1, LEAP2, LECT2, LEFTY2, LEPR, LGALS2, LGALS3, LGALS3BP, LGALS4, LGALS9, LGALSL, LGMN, LGR4, LHB, LIFR, LILRA2, LILRA3, LILRA4, LILRA5, LILRA6, LILRB1, LILRB2, LILRB3, LILRB5, LINGO1, LIPN, LMAN2L, LMNB1, LOXL3, LPA, LPO, LRIG1, LRIG3, LRP10, LRP11, LRP12, LRP4, LRP8, LRPAP1, LRRC15, LRRC32, LRRC4B, LRRC4C, LRRN1, LRRTM4, LSAMP, LTBP4, LTF, LUM, LY75, LY9, LYPD3, LYPLAL1, LYVE1, LYZ, LZIC, MAGI2, MAN1A2, MAN1C1, MAN2B2, MANBA, MANEA, MANF, MANSC1, MANSC4, MAPK12, MAPK13, MAPK3, MAPK8, MAPK9, MAPKAPK2, MAPRE1, MAPRE2, MARCO, MARK3, MASP1, MATN2, MATN3, MATN4, MAX, MBL2, MCAM, MCEE, MCF2L, MDGA1, MDGA2, MDH1, MDK, MEP1B, MET, METAP1, METTL24, MFAP2, MFAP4, MFGE8, MGAT1, MGAT2, MGAT4B, MGP, MIA, MIF, MINPP1, MMAB, MMP1, MMP10, MMP13, MMP19, MMP3, MMP7, MMP8, MMP9, MPG, MPO, MPPED2, MRC1, MRC2, MSMB, MSMP, MSR1, MST1, MTHFD2, MTHFS, MTHFSD, MTRF1L, MVD, MX1, MXRA7, MXRA8, MYBPC1, MYOC, MYOM2, MYORG, MYZAP, NAAA, NADK, NAGK, NAGLU, NAGPA, NANS, NAPG, NAXE, NBL1, NCAM1, NCAM2, NCAN, NCR1, NDE1, NDRG3, NDST1, NECTIN4, NEK7, NELL1, NEO1, NFASC, NHEJ1, NID1, NID2, NIT2, NLGN1, NLGN2, NMB, NME1-NME2, NMRAL1, NMRK1, NMT2, NNMT, NOG, NOTCH1, NOTUM, NPDC1, NPL, NPNT, NPPA, NPPB, NPTX1, NPTX2, NPTXR, NPW, NQO1, NQO2, NRCAM, NRP1, NRP2, NRXN3, NT5C, NT5C2, NT5C3A, NT5C3B, NT5DC3, NT5E, NT5M, NTF3, NTM, NTN1, NTN4, NTNG1, NTRK2, NTRK3, NUCB1, NUDCD3, NUDT1, NUDT12, NUDT2, NUDT5, NUDT9, OAF, OAS1, OBP2B, OGN, OLA1, OLFM1, OLFM2, OLFML3, OMG, OPCML, ORM1, OSCAR, OSMR, OVCA2, OXT, PAICS, PAM, PARK7, PATE4, PCBD1, PCDH10, PCDH9, PCNP, PCOLCE, PCOLCE2, PCSK1, PCSK2, PCSK7, PCSK9, PCYOX1, PDCD1LG2, PDCD5, PDCD6, PDCD6IP, PDE4A, PDE5A, PDGFA, PDGFD, PDGFRA, PDGFRB, PDGFRL, PDHX, PDIA5, PDK1, PDLIM1, PDLIM4, PDXK, PEAR1, PEBP1, PECR, PENK, PF4V1, PFKM, PGF, PGLS, PGLYRP1, PGLYRP2, PGLYRP3, PGM1, PGM2, PGP, PHPT1, PI3, PIANP, PIGR, PILRA, PILRB, PIP, PKDCC, PKLR, PKP2, PLA2G12B, PLA2G2A, PLA2G7, PLA2R1, PLAAT2, PLAT, PLAU, PLAUR, PLCG1, PLCG2, PLD3, PLEK, PLEKHA1, PLEKHA7, PLG, PLOD2, PLTP, PLXNA1, PLXNA4, PLXNB2, PLXNC1, PLXND1, PMM2, PNKP, PNLIPRP1, PNP, POFUT1, POFUT3, POGLUT1, POGLUT3, POLI, POLM, POMGNT2, PON1, PON3, POR, POSTN, PPA1, PPA2, PPCS, PPIC, PPID, PPIE, PPIL1, PPP1R14A, PPP1R1A, PPT1, PRCP, PRDX1, PRDX6, PREP, PRKCA, PRKCSH, PROC, PROK2, PROS1, PRSS22, PRSS27, PRSS3, PRSS57, PRSS8, PRTN3, PRXL2A, PSAP, PSAPL1, PSAT1, PSG3, PSG4, PSG5, PSG9, PSMB1, PSMB4, PSMD9, PSME1, PSME2, PTEN, PTGDS, PTGES2, PTGFRN, PTGR1, PTGR3, PTHLH, PTK7, PTN, PTPN7, PTPN9, PTPRS, PTPRU, PVR, PXDN, PYGL, PYY, QDPR, QPCT, QPCTL, QSOX1, QSOX2, RAB1A, RAB21, RAB22A, RAB31, RAB6B, RAD1, RAD23B, RALB, RARRES1, RARRES2, RBP1, RBP4, RBP7, RCN1, RECQL, REG1A, REG1B, REG3A, REG3G, REG4, RELT, REN, RET, RETN, RFESD, RFK, RGMA, RGMB, RGS18, RIDA, RIPK2, RMDN1, RNASE1, RNASE2, RNASE3, RNASE4, RNASE6, RNASET2, RNPEP, ROBO1, ROBO2, ROR1, ROR2, RPE, RPN1, RPS6KA1, RRM1, RRM2B, RSPO1, RSPO3, RSPO4, RTN4IP1, RTN4R, RTP4, S100A12, S100A14, S100A16, S100A2, S100A4, S100A6, S100A7, SAA1, SAA2, SAA4, SAR1A, SARS2, SAT2, SBDS, SCARA5, SCARF1, SCARF2, SCG3, SCGB3A1, SCO2, SCUBE1, SCUBE3, SDF2L1, SDSL, SECTM1, SELENOW, SELL, SELP, SELPLG, SEMA3C, SEMA3E, SEMA3G, SEMA4A, SEMA5A, SEMA6A, SEMA6B, SEMA7A, SEPSECS, SERPINA1, SERPINA10, SERPINA11, SERPINA12, SERPINA3, SERPINA4, SERPINA5, SERPINA9, SERPINB1, SERPINB13, SERPINB5, SERPINB8, SERPINE1, SERPINE2, SERPINF1, SERPINF2, SERPING1, SERPINH1, SEZ6L, SF3B4, SFRP1, SFRP4, SFTPB, SFTPD, SGK3, SH3BGRL2, SH3BP2, SH3GLB2, SHBG, SHH, SHMT1, SIAE, SIGLEC1, SIGLEC12, SIGLEC14, SIGLEC5, SIGLEC6, SIGLEC7, SIGLEC9, SIRPA, SIRPB1, SIRPG, SLAMF6, SLAMF7, SLITRK1, SLITRK3, SLITRK5, SLITRK6, SLPI, SMAD1, SMAP1, SMOC1, SMOC2, SMPD1, SMPDL3A, SNAP29, SNCA, SNPH, SNUPN, SNX1, SNX8, SOD3, SORCS1, SORD, SPARCL1, SPATA20, SPHK1, SPINK1, SPINK2, SPINK4, SPINK6, SPINK7, SPINT1, SPINT2, SPINT3, SPOCK2, SPOCK3, SPON2, SPP1, SRA1, SRGN, SRI, SRL, SSC4D, ST3GAL1, ST3GAL6, ST6GALNAC6, ST8SIA6, STAMBPL1, STARD5, STAT3, STAT6, STIM1, STX7, STX8, SULT2A1, SUMF2, SUMO3, SVEP1, SWAP70, SYK, SYT11, TAC1, TAFA5, TAGLN, TAGLN2, TALDO1, TAPBPL, TAX1BP3, TBCB, TBCE, TBL2, TCEA2, TCL1A, TCN1, TCN2, TEC, TEK, TEPSIN, TES, TESC, TF, TFF1, TFF2, TFF3, TFPI, TFPI2, TFRC, TGFB1, TGFBI, TGFBR3, TGM3, TGM4, THBD, THBS2, THBS3, THBS4, THG1L, THSD1, THYN1, TIE1, TIGIT, TIMD4, TIMP2, TIMP3, TIMP4, TINAGL1, TIRAP, TLE5, TLL1, TLR1, TLR3, TMEM106A, TMEM106B, TMEM132A, TMEM132B, TMEM132C, TMEM132D, TMEM190, TMEM9, TMPRSS5, TNC, TNFAIP3, TNFAIP6, TNFAIP8, TNFRSF10A, TNFRSF10B, TNFRSF11A, TNFRSF11B, TNFRSF17, TNFRSF19, TNFRSF1A, TNFRSF1B, TNFRSF21, TNFRSF6B, TNFSF12, TNFSF13B, TNFSF14, TNFSF15, TNFSF8, TNR, TP53I3, TPI1, TPM4, TPP1, TPSAB1, TPST1, TPST2, TREM1, TREM2, TREML1, TREML2, TRIM3, TSG101, TSSC4, TSTD1, TTL, TWSG1, TXNDC15, TXNDC5, TXNL4B, TYMP, TYRO3, UAP1, UBASH3B, UBE2F, UBXN2B, UCMA, UGDH, UGT1A6, ULK3, UNC5B, UNC5C, UNC5D, UPP1, UROD, UROS, USP15, USP8, UST, VASN, VAV1, VEGFA, VEGFC, VIM, VIT, VNN2, VOPP1, VPS26A, VSIR, VTA1, VWA1, VWA2, VWC2, VWF, WARS1, WFDC1, WFDC2, WFDC5, WFIKKN1, WFIKKN2, WIF1, WWOX, XCL1, XCL2, XRCC4, XXYLT1, YWHAB, ZG16B, ZYX
Column: EC-25-0180_supplementary_tables.xls-Supplementary_Table_4-Unnamed_3

Genes (12): CFHR4, DKK1, F2, HTRA1, IBSP, LRP4, PKDCC, PLEKHA1, RSPO3, SPP1, TGFBI, TNFRSF11A
Column: EC-25-0180_supplementary_tables.xls-Supplementary_Table_6-Unnamed_1; EC-25-0180_supplementary_tables.xls-Supplementary_Table_13-Supplementary_Table_13_Overview_of_main_and_sensitivity_results_for_the_12_cis-MR-prioritized_proteins

Genes (6): CFHR4, LRP4, PKDCC, RSPO3, SPP1, TGFBI
Column: EC-25-0180_supplementary_tables.xls-Supplementary_Table_9-Unnamed_12; EC-25-0180_supplementary_tables.xls-Supplementary_Table_9-Unnamed_13; EC-25-0180_supplementary_tables.xls-Supplementary_Table_9-Unnamed_14; EC-25-0180_supplementary_tables.xls-Supplementary_Table_9-Unnamed_15

Paper: PMC13663631
